Paper: PMC12905987 (part 1 of 2)
Source: Rummagene, which extracts columns of genes from supplementary tables. Genes are given as human symbols even where the study used another organism, and not in the table's order.

Column: BVTH_VTH-2025-000409-mmc2.xls-non_TC_degs-Unnamed_0
Genes (1393): ABCA1, ABCA13, ABCG1, ABHD12B, ABHD14B, ABHD17C, ABI3, ABLIM3, ACAP2, ACAT1, ACER2, ACER3, ACKR3, ACOT7, ACSL1, ACSL3, ACTR3C, ACVR1B, ADAM17, ADAM29, ADAM9, ADAMTS10, ADAMTS2, ADCY3, ADGRG1, ADI1, ADM, AFF2, AGPS, AIM2, AK1, AKIRIN2, ALDH1L1, ALG14, ALG6, ALOX12, ALPK1, ALPL, AMFR, AMIGO1, AMN1, AMOT, AMPD2, ANKRD22, ANKRD34B, ANKRD50, ANKRD9, ANO10, ANXA2R, ANXA3, ANXA5, AP1S3, APAF1, APBA2, APBB1, APBB3, APEX1, APIP, APMAP, APOBEC3B, APOBEC3H, APP, APRT, AQP10, ARG1, ARG2, ARHGAP11A, ARHGAP18, ARHGAP21, ARHGAP24, ARHGAP6, ARHGEF9, ARK2C, ARL15, ARL4A, ARL6IP6, ARMC2, ARMCX3, ARMH2, ASCC2, ASPH, ASPM, ATAD2, ATAT1, ATP1B3, ATP2C2, ATP5PD, ATP6V1C1, ATP6V1D, ATP8A1, ATP8B4, AURKB, AUTS2, AZU1, B3GNT2, B3GNT5, B4GALT5, B4GALT7, BAG1, BAG6, BAIAP2L2, BAMBI, BANF1, BARD1, BBOF1, BCAS4, BCAT1, BCL11B, BCL2L15, BCL9L, BEND7, BET1, BEX1, BEX3, BIN1, BIRC5, BLK, BLVRB, BMAL2, BMP6, BMPR1A, BMX, BNIP2, BPI, BST1, BUB1, BUB1B, C12orf57, C12orf75, C12orf76, C1QB, C1QC, C3AR1, C9orf72, CA4, CAB39, CABP4, CACNA1E, CACNA2D2, CALCRL, CALD1, CALHM5, CAMK2N1, CAMP, CAPN5, CAPNS2, CAPRIN2, CARD11, CARD6, CARM1, CASP5, CASS4, CAV1, CAV2, CAVIN2, CBLL1, CBR4, CC2D2B, CCDC146, CCDC185, CCL4, CCL4L2, CCNA2, CCNB1, CCNB2, CCNE1, CCNE2, CCP110, CCR3, CCR6, CCR7, CCSER2, CD109, CD160, CD177, CD1C, CD2, CD22, CD247, CD274, CD28, CD36, CD38, CD3D, CD3E, CD4, CD5, CD52, CD58, CD6, CD79A, CD79B, CD8B, CD9, CD96, CDADC1, CDC14B, CDC20, CDC25A, CDC27, CDC42EP3, CDC45, CDC50B, CDC6, CDCA2, CDCA5, CDCA7, CDCA7L, CDCA8, CDH1, CDH6, CDIN1, CDK1, CDK14, CDK2AP1, CDK8, CDKN2C, CDKN3, CDT1, CDYL2, CEACAM1, CEACAM5, CEACAM6, CEACAM8, CEBPE, CELF5, CENPA, CENPE, CENPF, CENPM, CENPN, CENPU, CENPW, CEP19, CEP55, CEP57L1, CEP97, CES1, CETP, CFAP68, CGAS, CHAC2, CHAF1B, CHCHD1, CHEK1, CHIC2, CHIT1, CIP2A, CIT, CKAP2L, CKS2, CLC, CLCF1, CLEC12A, CLEC12B, CLEC1A, CLEC1B, CLEC4D, CLEC4F, CLEC5A, CLIC3, CLIC4, CLK4, CLSPN, CLTCL1, CLU, CMKLR1, CMPK2, CMTM5, CMTM6, CNEP1R1, CNN1, CNR2, CNTLN, COG1, COL6A2, COL6A3, COL7A1, COP1, COQ10A, CORO1C, COX7B, CPAP, CPEB2, CPEB3, CPNE3, CR1, CR1L, CRADD, CRELD2, CRIP1, CRIP2, CRISP2, CRISP3, CRISPLD2, CRK, CRYM, CSGALNACT1, CSGALNACT2, CTDSPL, CTSA, CTSE, CTSG, CTSW, CTTN, CXCR5, CYB561, CYP1B1, CYP2S1, CYP4F2, CYP4V2, CYSLTR2, DAAM1, DAB2, DACH1, DBF4, DBN1, DBP, DCUN1D1, DDIAS, DDX10, DDX60, DDX60L, DEFA4, DENND2C, DENND5B, DEPDC1, DEPDC1B, DERA, DERL3, DGKH, DHCR24, DHFR2, DHRS3, DIAPH2, DLD, DLGAP5, DMC1, DMXL2, DNAJB11, DNAJC13, DNAJC25, DNAJC3, DNAJC6, DNM1L, DOCK4, DOCK9, DOK6, DPM2, DPY19L3, DPYD, DRAM1, DSE, DTHD1, DTL, DTWD1, DTX1, DUT, DYNLT5, DYRK1B, DYSF, E2F1, E2F3, E2F7, E2F8, EAF2, EBLN2, ECT2, EDEM3, EEIG1, EGF, EGLN1, EHD3, EID3, ELANE, ELL2, ELOB, ELOF1, ELOVL7, EMB, EMILIN2, ENC1, ENDOD1, ENPP5, ENTPD7, EOMES, EP400, EPAS1, EPB41L4A, EPB42, EPHB2, EPS8, EPSTI1, ERCC4, ERG, ERI1, ERLIN1, ESAM, EVL, EVPLL, EXO1, EXOC5, EXOC6, EXOSC5, F13A1, F2RL1, F5, FAM111B, FAM117A, FAM117B, FAM151B, FAM20A, FAM222A, FAM89A, FAM8A1, FANCA, FANCI, FAR1, FAR2, FAU, FBLL1, FBN2, FBXL13, FBXL16, FBXL5, FBXO31, FBXO5, FCER1A, FCER2, FCMR, FCRL3, FCRL6, FECH, FEN1, FEZ2, FGD4, FGF13, FGF2, FHDC1, FHL1, FHL2, FIP1L1, FKBP9, FLACC1, FLT1, FLT3, FLT3LG, FNBP1L, FOLR2, FOXD4L4, FOXM1, FPGT, FRMD3, FRMPD3, FSAF1, FSD1L, FSTL1, FUNDC2, FUOM, FUZ, FZD6, G0S2, GABRR2, GADD45A, GAL3ST4, GALK2, GALNT14, GALNT2, GALNT3, GARRE1, GAS2L1, GASK1B, GATA1, GATA2, GATA3, GBA1, GBE1, GBP1, GCA, GCLM, GCNA, GCNT1, GCNT4, GCSAM, GFUS, GGH, GID4, GINS1, GINS2, GIPC3, GLDC, GLI1, GLRX3, GLT1D1, GMFB, GMNN, GNB5, GNG11, GNLY, GOLM2, GP5, GP6, GP9, GPA33, GPAT3, GPD2, GPR15, GPR160, GPR174, GPR18, GPR180, GPR183, GPR27, GPR84, GPRC5D, GRB10, GRB14, GSTM3, GSTM5, GSTO1, GTF3C6, GTSE1, GUCD1, GUCY1A1, GUCY1B1, GUK1, GXYLT1, GYG1, GYPC, GZMM, H1-5, H1-6, H2AC11, H2AC12, H2AC13, H2AC14, H2AC15, H2AC16, H2AC17, H2AC4, H2AX, H2BC10, H2BC11, H2BC14, H2BC15, H2BC17, H2BC5, H2BC7, H2BC8, H3C12, H3C2, H3C3, H3C6, H3C7, H3C8, H4C1, H4C13, H4C4, H4C8, H4C9, HAGH, HASPIN, HBD, HBQ1, HDC, HDHD3, HELLS, HEMGN, HERC5, HGF, HHEX, HJURP, HK3, HLA-DMA, HLA-DMB, HLA-DOA, HLA-DPA1, HLA-DPB1, HLA-DQA1, HLA-DQA2, HLA-DQB1, HLA-DRA, HLA-DRB1, HMGB2, HMGB3, HMGCR, HMMR, HNRNPLL, HOMER2, HOMER3, HORMAD1, HP, HPRT1, HPSE, HS2ST1, HSD17B12, HSD17B13, HTATIP2, ICA1, ID3, IDE, IDH1, IDO1, IER3IP1, IFI27, IFI44, IFNAR1, IFNK, IFRD1, IGFBP3, IGLL5, IKBIP, IL10, IL15RA, IL18, IL18BP, IL18R1, IL1R1, IL1R2, IL23A, IL2RB, IL32, IL40, IL5RA, IL6ST, IL7R, INHBA, IRAK3, IRF2BPL, IRF4, ITGA1, ITGA2B, ITGA9, ITGAM, ITGB3, ITGB5, ITPRIPL1, JADE2, JAK2, JAKMIP2, JAM3, JAZF1, JCHAIN, JUN, KAT2A, KAZN, KCNC3, KCND1, KCNJ2, KCNN3, KCTD3, KDM2B, KDM5B, KIAA0319, KIAA0825, KIAA1328, KIAA1958, KIF11, KIF18A, KIF1B, KIF20A, KIF23, KIF2C, KIF3C, KIF4A, KIR2DL1, KIR2DS4, KIR3DL1, KIR3DL2, KIT, KLF12, KLF5, KLHL2, KLRB1, KLRC3, KLRD1, KLRF1, KLRG1, KNL1, KRAS, KREMEN1, KRT1, KYNU, LACTB, LAMC1, LAMTOR3, LANCL3, LAPTM4B, LARGE2, LBH, LCN2, LENEP, LGALSL, LGR6, LHFPL2, LHFPL6, LIG4, LILRA4, LIN7A, LIPH, LMNA, LMNB1, LNPK, LOC112267855, LONRF3, LOXHD1, LOXL3, LPGAT1, LRCH3, LRFN3, LRP12, LRRC46, LRRN1, LRRN3, LSMEM1, LTA4H, LTBP1, LTF, LY6G6F, LY9, LY96, LYPD2, MAB21L3, MACC1, MACIR, MAD2L1, MAFG, MAL, MAN1A1, MANEAL, MANF, MAOB, MAP1A, MAP1B, MAP1LC3B2, MAP2K6, MAP3K14, MAP3K20, MAP4K1, MAPK14, MARCHF8, MARCHF9, MARCKS, MATK, MBNL3, MCEMP1, MCM2, MCM4, MCM6, MCOLN1, MCTP1, MCTP2, MCTS1, MCU, MCUR1, ME1, MED12L, MED25, MEI1, MERTK, METTL9, MGAM, MGAM2, MGLL, MGST1, MID2, MIMS2, MINDY2, MISP3, MITF, MIXL1, MKI67, MLC1, MLLT11, MLNR, MMD, MME, MMP1, MMP8, MMP9, MMRN1, MOSPD1, MPIG6B, MPL, MPO, MPZL1, MRC2, MRPL15, MRPS21, MS4A3, MS4A4A, MSC, MSRB3, MT1E, MTARC1, MTHFD1L, MTHFD2, MTHFD2L, MXD4, MYB, MYBL1, MYBL2, MYL4, MYL9, MYLIP, MYLK, MYO10, MYOF, MZB1, NABP1, NCAM1, NCAPG, NCAPG2, NCAPH, NCKAP1, NCR3, NDC80, NDRG2, NDUFAF1, NEDD4L, NELL2, NEO1, NET1, NEURL1, NEXN, NFATC2, NFIA, NFIL3, NHLRC3, NIBAN2, NIBAN3, NLRC4, NME8, NMNAT1, NMUR1, NOL4L, NOP53, NOTCH2NLB, NPRL3, NQO2, NR2C2AP, NR4A1, NRG1, NRGN, NRN1, NSG1, NSUN7, NT5C3A, NT5DC2, NT5DC3, NT5E, NUF2, NUP133, NUP37, NUP62CL, NUSAP1, NXPE3, OASL, ODC1, OGFOD3, OLAH, OLFM1, OLFM2, OLFM4, OLIG2, OLR1, OPTN, OR2W3, OR52K1, OR52K2, ORC1, ORM1, OSGIN2, OTOF, OTULINL, OXR1, P2RY1, P2RY10, P2RY14, PACS1, PADI4, PAOX, PARD3, PARP15, PARVB, PATJ, PATZ1, PAXX, PBLD, PCDH1, PCGF5, PCLAF, PCMT1, PCNA, PCOLCE2, PCSK6, PCYT1B, PDE3A, PDE5A, PDGFA, PDGFC, PDIA4, PDK2, PDLIM1, PDZD4, PDZK1IP1, PEAR1, PECR, PELI2, PER3, PF4, PF4V1, PFDN5, PFKFB3, PGAP1, PGAP3, PGD, PGGT1B, PGLYRP1, PGM3, PGRMC1, PHGDH, PHLDB2, PHLPP2, PHOSPHO1, PHTF1, PI16, PI3, PID1, PIK3CB, PIK3R2, PIP4P2, PIP5KL1, PITHD1, PITPNM2, PIWIL4, PKHD1L1, PKM, PLA2G12A, PLA2G4A, PLA2G7, PLAAT1, PLAAT2, PLAAT4, PLBD1, PLD1, PLD4, PLEK2, PLEKHF1, PLK1, PLK4, PLOD2, PLPP3, PLSCR1, PLVAP, PLXDC1, PLXNB3, PNKD, PNLIPRP2, PNMA1, PNPLA1, POLL, POLQ, POM121, PON2, POU6F1, PPA1, PPARD, PPP1R12A, PPP1R13B, PPP2R2B, PPP2R3C, PRAG1, PRC1, PRIM1, PRKAR2B, PRKCZ, PRKG1, PROK2, PROS1, PROSER3, PRPF18, PRR5, PRRG4, PRRT2, PRSS33, PRTFDC1, PRTN3, PRUNE2, PSAT1, PSD3, PSMA1, PSMA4, PSMC6, PSMD12, PSMD6, PSMF1, PSTPIP2, PTBP2, PTCH1, PTGDS, PTGFR, PTGFRN, PTGR1, PTGS1, PTPRA, PTPRE, PTTG1, PTTG2, PTX3, PUS7L, PVRIG, PYGL, QPCT, R3HDM1, RAB19, RAB20, RAB27A, RAB2B, RAB32, RAB33B, RAB3IL1, RAB6B, RACGAP1, RAD51, RAD51AP1, RALGAPA2, RALGDS, RANBP10, RANBP17, RAP1GAP, RBBP8, RBM7, RCBTB2, RCC1, RCHY1, RDH11, RETN, REXO2, RFC3, RFC4, RFX7, RGL4, RGS1, RHBDD1, RHD, RHOBTB1, RILPL2, RMI1, RMI2, RNASE1, RNASE2, RNASE3, RNASE4, RNF14, RNF225, RNF8, ROPN1L, RORC, RPA3, RPIA, RPL13, RPL34, RPLP2, RPP21, RPS12, RPS13, RPS14, RPS16, RPS18, RPS21, RPS27L, RPS3, RPS4Y1, RPS5, RRAGD, RRM2, RRP7A, RSAD2, RTN3, RUNX3, S100A12, S100B, S1PR1, S1PR5, SACK1D, SAMD10, SAMD14, SAMD4A, SAMD8, SAMSN1, SAP30, SAT1, SAV1, SCARB2, SCARF1, SCD, SCN1B, SCN9A, SCP2, SCPEP1, SDC1, SEC11C, SELENOK, SELENOM, SELP, SEMA3C, SEMA4C, SEPTIN1, SERPINB1, SERPINB10, SERPINE2, SERPING1, SERPINI1, SESTD1, SETD1A, SEZ6L, SF3B6, SFRP2, SFT2D1, SGMS2, SH2D1B, SH2D2A, SH3BGRL2, SH3GLB1, SH3TC2, SHARPIN, SHCBP1, SHISA4, SHISAL2A, SHLD1, SHOC1, SIAE, SIGIRR, SIGLEC5, SIPA1L2, SIRPG, SIT1, SKAP1, SLAMF6, SLC15A2, SLC16A1, SLC18A2, SLC1A3, SLC1A4, SLC22A1, SLC22A15, SLC22A16, SLC24A3, SLC25A24, SLC25A39, SLC25A47, SLC26A6, SLC26A8, SLC27A2, SLC2A5, SLC30A1, SLC35E3, SLC37A3, SLC38A5, SLC39A8, SLC44A1, SLC4A4, SLC6A4, SLC6A8, SLC7A11, SLITRK4, SLPI, SMC2, SMIM10, SMIM8, SMPD3, SMPDL3A, SMR3A, SMYD5, SNRPE, SORT1, SOS2, SOX6, SPARC, SPATA1, SPATS2, SPDL1, SPOCD1, SPOCK2, SPOPL, SPRED2, SPRY3, SPRYD3, SPTSSA, SPX, SQLE, SRP54, SRPK1, SRSF9, SSX2IP, ST3GAL6, ST6GALNAC4, ST6GALNAC6, STEAP4, STK38L, STMN1, STMN3, STON2, STRADB, STXBP5, SUCNR1, SULT1B1, SUMO4, SUPT3H, SUSD1, SUSD4, SUV39H2, SWT1, SYCP2, SYCP3, SYTL4, TACSTD2, TARM1, TBK1, TCF7, TCN1, TDP2, TDRD9, TDRP, TEC, TEKTIP1, TENM1, TENT5C, TERF2IP, TESC, TESPA1, TEX30, TFPI, TGFB1I1, TGFB2, TGFBR3, THAP7, THBS1, TIFA, TIFAB, TIGAR, TIGD3, TIGIT, TIMELESS, TIMP1, TK1, TKTL1, TLE1, TLK1, TLR10, TLR2, TLR5, TLX1, TM4SF1, TMBIM4, TMEM138, TMEM144, TMEM150A, TMEM158, TMEM165, TMEM167A, TMEM170B, TMEM38A, TMEM45A, TMEM60, TMEM63B, TMEM64, TMEM92, TMOD1, TMPO, TMT1B, TMTC1, TMTC2, TMX1, TNFRSF17, TNNT1, TNPO1, TNRC6C, TNS1, TOMM7, TOP2A, TPM1, TPPP3, TPRG1, TPRKB, TPST1, TPX2, TRAF1, TRAPPC3L, TREML1, TRIP13, TRIQK, TRMT11, TRNT1, TRPC6, TRPM6, TRPS1, TSHZ1, TSPAN13, TSPAN5, TSPAN9, TTC22, TTC33, TTC7B, TTC9, TTF2, TTK, TTLL7, TUBA8, TWSG1, TXN, TXNDC9, TYMS, U2AF1L4, UAP1, UBA5, UBA6, UBE2J1, UBE2T, UBL7, UBXN2B, UBXN6, UCHL1, UGCG, UGP2, UHRF1, UNC13B, UPP1, UQCRHL, USP11, USP18, USP36, VAPA, VAT1, VCAN, VCL, VEGFA, VEGFC, VENTX, VEPH1, VN1R1, VNN1, VPREB3, VPS28, VPS54, VSIG1, VWA5A, VWCE, VWF, WASF1, WASF3, WBP11, WDFY3, WDR12, WDR54, WDR74, WLS, WNT7A, WSB1, XCL1, XCL2, XIRP2, XKR3, XRCC2, YEATS4, YPEL1, YWHAH, ZAP70, ZBTB26, ZBTB4, ZC3H12C, ZC3H12D, ZC3HAV1L, ZDHHC17, ZER1, ZFAND4, ZFYVE16, ZGRF1, ZMPSTE24, ZNF326, ZNF382, ZNF438, ZNF486, ZNF567, ZNF569, ZNF600, ZNF608, ZNF718, ZNF770, ZNF831, ZNG1F, ZWINT

Column: BVTH_VTH-2025-000409-mmc2.xls-TC_degs-Unnamed_0
Genes (2103): ABCA1, ABCA13, ABCB6, ABCC2, ABCC3, ABCD2, ABCG2, ABHD12B, ABHD14B, ABHD5, ABI3, ABLIM3, ACER2, ACER3, ACKR2, ACKR3, ACOT7, ACOX1, ACP1, ACSL1, ACSL3, ACSL4, ACTN1, ACVR1B, ADAM17, ADAM28, ADAM9, ADAMTS10, ADAMTS2, ADCY3, ADGRD1, ADGRE2, ADGRG1, ADGRG3, ADGRG5, ADHFE1, ADI1, ADM, ADORA2B, ADRB2, AFF2, AFF3, AGAP1, AGFG1, AGFG2, AIG1, AIM2, AJM1, AK1, AK5, AKAP7, AKIRIN2, AKR1C3, ALCAM, ALDH1A1, ALDH1L1, ALDH5A1, ALMS1, ALOX12, ALOX15, ALOX5, ALPK1, ALPK3, ALPL, AMIGO1, AMN1, AMOT, AMOTL1, ANKAR, ANKDD1A, ANKH, ANKRD22, ANKRD26, ANKRD34B, ANKRD50, ANKRD55, ANKRD9, ANKUB1, ANO10, ANO6, ANO9, ANXA2R, ANXA3, ANXA4, ANXA5, AOC1, AOC3, AP3B2, AP5B1, APAF1, APBA2, APBB1, APEX1, APMAP, APOBEC3B, APOBEC3D, APOL3, APP, APRT, AQP10, AQP9, ARFGEF1, ARG1, ARG2, ARHGAP11A, ARHGAP18, ARHGAP21, ARHGAP24, ARHGAP29, ARHGAP6, ARHGEF10L, ARHGEF11, ARHGEF9, ARID3A, ARK2C, ARL11, ARL15, ARL4A, ARL4C, ARL6IP1, ARL6IP6, ARMH2, ASAH2B, ASCC2, ASGR2, ASPH, ASPM, ASXL1, ATAD2, ATP11A, ATP11B, ATP13A3, ATP1A3, ATP1B1, ATP2C1, ATP2C2, ATP5F1D, ATP6V1C1, ATP8B4, ATP9A, ATXN1, AURKB, AUTS2, AVIL, AXIN2, AZIN2, AZU1, B3GNT2, B3GNT5, B3GNT8, B4GALT5, B4GALT7, BABAM1, BACH2, BAG1, BAG6, BAMBI, BARD1, BASP1, BAZ1A, BBOF1, BBS2, BCAT1, BCL11B, BCL2L1, BCL2L15, BCL6, BCL9L, BEND7, BEX1, BEX3, BHLHE41, BICD2, BICDL1, BIN1, BIRC3, BIRC5, BLVRB, BMAL2, BMP6, BMPR1A, BMX, BNC2, BNIP2, BNIPL, BOLA3, BPGM, BPI, BRIP1, BST1, BTBD3, BTF3, BUB1, BUB1B, C12orf57, C12orf76, C19orf53, C1GALT1C1, C1QB, C1QC, C1RL, C1orf198, C3AR1, C3orf62, C8orf88, C9orf72, C9orf78, CA13, CA4, CAB39, CACNA1E, CACNA2D2, CALD1, CALHM5, CAMK2N1, CAMK4, CAMKK1, CAMKK2, CAMP, CAPN5, CAPNS2, CAPRIN2, CARD11, CARD16, CARD6, CARM1, CASP5, CASS4, CATSPERG, CAV1, CAV2, CAVIN2, CBLB, CBLL1, CC2D2B, CCDC14, CCDC141, CCDC146, CCDC7, CCDC71L, CCDC91, CCL4, CCL4L2, CCL5, CCN3, CCNA1, CCNA2, CCNB1, CCNB2, CCNE1, CCNE2, CCNF, CCR3, CCR5, CCR6, CCR7, CCSER2, CD109, CD151, CD160, CD177, CD1C, CD1E, CD2, CD22, CD244, CD247, CD27, CD274, CD28, CD36, CD3D, CD3E, CD3G, CD4, CD40LG, CD5, CD52, CD58, CD59, CD6, CD63, CD7, CD72, CD74, CD79A, CD81, CD82, CD8A, CD8B, CD9, CD96, CDC14B, CDC20, CDC25A, CDC25B, CDC27, CDC34, CDC42EP3, CDC45, CDC6, CDCA2, CDCA5, CDCA7L, CDCA8, CDH1, CDH6, CDHR1, CDK1, CDK14, CDK2, CDK2AP1, CDK5RAP2, CDK8, CDKL1, CDKL5, CDKN1A, CDKN2C, CDKN3, CDT1, CDYL2, CEACAM1, CEACAM5, CEACAM6, CEACAM8, CEBPA, CEBPB, CEBPD, CEBPE, CEMIP2, CENPA, CENPE, CENPF, CENPM, CENPN, CENPU, CENPW, CEP19, CEP55, CEP57L1, CEP97, CES1, CETP, CFAP36, CFAP45, CFAP68, CFH, CGAS, CHAC2, CHAF1B, CHEK1, CHI3L2, CHIC2, CHIT1, CHN1, CHSY1, CIITA, CIP2A, CIRBP, CISD2, CIT, CITED4, CKAP2L, CKAP4, CKS2, CLC, CLCF1, CLEC1A, CLEC1B, CLEC2D, CLEC4D, CLEC4E, CLEC5A, CLIC3, CLIC4, CLIC5, CLIP1, CLK4, CLSPN, CLTCL1, CLU, CLYBL, CMKLR1, CMTM1, CMTM4, CMTM5, CMTM6, CNEP1R1, CNIH4, CNN1, CNNM3, CNR2, CNTLN, COG1, COL6A2, COL6A3, COL9A3, COMMD6, COQ10A, CORO2A, CPA3, CPD, CPEB3, CPEB4, CPNE2, CPNE3, CR1, CR1L, CRACD, CRADD, CREB5, CREBL2, CRIP1, CRIP2, CRISP2, CRISP3, CRISPLD2, CRK, CROT, CRTAM, CRYM, CSF1R, CSGALNACT1, CSGALNACT2, CSNK1A1L, CSRNP1, CTDSPL, CTSA, CTSD, CTSE, CTSG, CTSL, CTSO, CTSW, CTTN, CUL4A, CUX1, CX3CR1, CXCL1, CXCL16, CXCR3, CXCR5, CXCR6, CYB561, CYP1B1, CYP27A1, CYP2S1, CYP4F2, CYP4F3, CYP4V2, CYSLTR2, CYSTM1, CYYR1, DAAM1, DAAM2, DAB2, DACH1, DBN1, DBP, DCAF12, DCAF16, DCAF4L1, DCUN1D1, DCUN1D4, DDAH2, DDIAS, DDX10, DDX56, DDX60L, DEFA4, DEGS1, DENND11, DENND2C, DENND2D, DENND4A, DENND5A, DEPDC1, DEPDC1B, DERL3, DGKA, DGKH, DHCR24, DHCR7, DHRS11, DHRS13, DHRS3, DHRS9, DHX34, DICER1, DIPK1B, DIS3L2, DISP1, DLG3, DLG4, DLGAP5, DMAC2L, DMTN, DMXL2, DNAAF11, DNAH17, DNAJB11, DNAJB2, DNAJB5, DNAJC13, DNAJC3, DNAJC6, DNLZ, DNM3, DNPEP, DOC2B, DOCK4, DOCK9, DOK3, DOK6, DPH6, DPM2, DPP4, DPP7, DPY19L3, DRAM1, DRC2, DSC1, DSC2, DSE, DST, DTHD1, DTL, DTX3, DUT, DYNC2I1, DYNLT1, DYNLT5, DYRK2, DYSF, DZIP3, E2F1, E2F2, E2F3, E2F7, E2F8, EAF2, EBLN2, ECE1, ECSIT, ECT2, EDARADD, EDEM3, EEFSEC, EEIG1, EFCAB11, EGF, EGLN1, EGLN3, EHD2, EHD3, EID3, ELANE, ELK4, ELL2, ELOF1, ELOVL7, EMB, EMC3, EMILIN2, ENDOD1, ENGASE, ENKUR, ENPP5, ENTPD7, EOMES, EP400, EPAS1, EPB41, EPB41L4A, EPB41L5, EPB42, EPHA4, EPN2, EPSTI1, ERCC6L, ERFE, ERG, ERI1, ERI3, ERLIN1, ESAM, ESYT1, ETS1, ETS2, ETV7, EVL, EVPLL, EXO1, EXOC6, EXOSC4, F13A1, F2RL1, F5, FADD, FADS1, FADS2, FAM111B, FAM117A, FAM117B, FAM151B, FAM169A, FAM20A, FAM89A, FAM8A1, FANCA, FANCI, FAR1, FAR2, FASLG, FAU, FBL, FBN2, FBXL16, FBXL5, FBXO31, FBXO32, FBXO5, FBXO7, FBXW4, FCAR, FCER1A, FCER2, FCMR, FCRL3, FCRL6, FECH, FEM1C, FEN1, FERMT3, FFAR2, FGD4, FGF13, FGF2, FGFBP2, FHIP2A, FHL1, FHL2, FIP1L1, FKBP5, FKBP8, FKBP9, FLACC1, FLOT1, FLOT2, FLT1, FLT3, FLT3LG, FLVCR2, FNBP1L, FNDC3B, FOLR2, FOLR3, FOS, FOSL1, FOSL2, FOXM1, FOXO3, FOXO4, FPGS, FPR2, FPR3, FRAT2, FRMD3, FRMD4A, FRMPD3, FSTL1, FSTL3, FUNDC2, FUOM, FUT4, FUT7, FUZ, FXYD7, FYN, G0S2, GABARAPL2, GABRR2, GADD45A, GAL3ST4, GALNT14, GALNT2, GALNT3, GALNT7, GALT, GAPT, GARIN1A, GARRE1, GAS2L1, GAS6, GAS7, GASK1B, GATA1, GATA3, GBA1, GBE1, GBP1, GBP2, GBP6, GCA, GCAT, GCLC, GCLM, GCM1, GCNA, GCNT1, GCNT4, GCSAM, GDPD1, GFUS, GGH, GID4, GIMAP6, GIMAP7, GINS2, GIPC3, GJB6, GLA, GLDC, GLDN, GLI1, GLT1D1, GMNN, GNA12, GNA15, GNAQ, GNB5, GNG10, GNG11, GNG5, GNGT2, GNLY, GOLM2, GP1BA, GP6, GP9, GPA33, GPAT3, GPBAR1, GPN3, GPR141, GPR146, GPR15, GPR160, GPR174, GPR18, GPR183, GPR27, GPR82, GPR84, GPRASP1, GPRC5D, GRAMD1A, GRB10, GRB14, GSPT1, GSR, GSTM3, GSTM5, GSTO1, GTF3C6, GTSE1, GUCD1, GUCY1A1, GUCY1B1, GUK1, GYG1, GYPA, GYPB, GYPC, GYPE, GZMA, GZMB, GZMH, GZMK, GZMM, H1-2, H1-5, H1-6, H2AC11, H2AC12, H2AC13, H2AC14, H2AC16, H2AC17, H2AC4, H2AX, H2BC10, H2BC11, H2BC14, H2BC17, H2BC21, H2BC26, H2BC3, H2BC5, H2BC7, H2BC8, H3C1, H3C12, H3C2, H3C3, H3C7, H3C8, H4C1, H4C12, H4C13, H4C4, H4C8, H6PD, HAGH, HAPLN3, HAPSTR1, HAUS4, HAUS6, HAVCR1, HBM, HBQ1, HCAR2, HCST, HDAC4, HDC, HEBP2, HELLS, HEMGN, HGF, HGH1, HHEX, HIP1, HJURP, HK2, HK3, HLA-DMA, HLA-DMB, HLA-DOA, HLA-DPA1, HLA-DPB1, HLA-DQA1, HLA-DQA2, HLA-DQB1, HLA-DRA, HLA-DRB1, HMGB2, HMGB3, HMGCR, HMMR, HNRNPLL, HOMER2, HOMER3, HORMAD1, HP, HPR, HPSE, HRH2, HS2ST1, HSD17B12, HSD17B13, HSP90B1, HSPA1A, HSPA1B, HSPA2, HSPA6, HTATIP2, HTRA1, HTRA3, HVCN1, HYAL3, HYCC2, ICA1, ICAM1, ID3, IDH1, IDO1, IER3, IFI27, IFNAR1, IFNG, IFNGR1, IFNK, IFRD1, IFT52, IFT74, IGF1, IGF2R, IGFBP2, IGFBP3, IGLL5, IKZF2, IKZF3, IL10, IL10RA, IL10RB, IL12RB1, IL15RA, IL18BP, IL18R1, IL18RAP, IL1R1, IL1R2, IL1RN, IL21R, IL23A, IL2RB, IL32, IL4R, IL5RA, IL6ST, IL7R, INHBA, INKA1, INSC, INSL3, IPMK, IQCK, IRAK2, IRAK3, IRF2BPL, IRF4, IRS2, ISCA1, ITFG1, ITFG2, ITGA1, ITGA2, ITGA2B, ITGA9, ITGAM, ITGB3, ITGB5, ITGB7, ITK, ITLN1, ITM2C, ITPRID2, ITPRIPL1, IVNS1ABP, JADE2, JAG1, JAK2, JAKMIP2, JAM3, JAZF1, JCHAIN, JDP2, JUN, KAT2A, KAT2B, KAZN, KCND1, KCNH3, KCNJ15, KCNJ2, KCNN3, KCTD3, KDM2B, KEL, KIAA0232, KIAA0319, KIAA0825, KIAA1328, KIAA1586, KIAA1958, KIF11, KIF13A, KIF18A, KIF18B, KIF1B, KIF20A, KIF21A, KIF23, KIF2C, KIF3C, KIF4A, KIF5C, KIFC1, KIR2DL1, KIR3DL1, KIR3DL2, KIT, KL, KLF12, KLF5, KLF8, KLHDC8B, KLHL2, KLHL8, KLRB1, KLRC1, KLRC3, KLRD1, KLRF1, KLRG1, KNL1, KPNA5, KRAS, KREMEN1, KRT1, KRT73, LACTB, LAMC1, LAMTOR3, LANCL1, LANCL3, LAPTM4B, LARGE2, LAX1, LBH, LBR, LCK, LCN2, LDLR, LDOC1, LEF1, LEPROTL1, LETM2, LFNG, LGALS2, LGALS3, LGALSL, LGR6, LHFPL2, LHFPL6, LIG4, LILRA4, LILRA5, LILRA6, LILRB3, LIMA1, LIMK2, LIN7A, LIPH, LIPN, LMF1, LMNA, LMNB1, LMTK1, LNPK, LOC112267855, LOC728743, LONRF3, LOXHD1, LOXL3, LPGAT1, LRCH3, LRFN1, LRG1, LRP12, LRP8, LRPAP1, LRRC4, LRRCC1, LRRN1, LRRN3, LSG1, LSMEM1, LSR, LTA4H, LTB4R, LTBP1, LTF, LY6G6C, LY6G6F, LY86, LY9, LY96, LYRM7, LYVE1, MAB21L3, MACC1, MACIR, MAD2L1, MAF, MAFG, MAL, MAMLD1, MAN1A1, MANEAL, MANSC1, MAOB, MAP1A, MAP1B, MAP2, MAP2K3, MAP2K6, MAP3K14, MAP3K20, MAP4K1, MAPK14, MAPK8, MAPRE3, MARCHF8, MARCHF9, MARCKS, MARCO, MATK, MBLAC2, MBNL3, MCEMP1, MCM10, MCM2, MCM4, MCM6, MCOLN1, MCOLN2, MCTP1, MCTP2, MCU, ME1, MED12L, MED25, MEGF9, MEI1, MEIS1, MERTK, METTL9, MFSD8, MGAM, MGAM2, MGLL, MGST1, MICU1, MID2, MIMS2, MINDY1, MINDY2, MISP3, MITF, MIXL1, MKI67, MKNK1, MKRN1, MKS1, MLC1, MLLT11, MLNR, MMADHC, MMD, MME, MMP1, MMP2, MMP25, MMP8, MMP9, MMRN1, MORN3, MOSPD1, MOSPD2, MPEG1, MPIG6B, MPL, MPO, MRC2, MRNIP, MRPS21, MS4A14, MS4A2, MS4A3, MS4A4A, MS4A7, MSANTD2, MSC, MSL1, MSRB2, MSRB3, MT1B, MT2A, MTARC1, MTF1, MTHFD1L, MTHFD2, MTHFD2L, MTMR3, MTMR8, MTSS2, MXD4, MYB, MYBL1, MYBL2, MYBPC3, MYCT1, MYL4, MYL9, MYLIP, MYLK, MYO10, MYOM1, MZB1, MZT2A, NABP1, NAMPT, NAPA, NAT10, NCALD, NCAM1, NCAPG, NCAPG2, NCAPH, NCKAP1, NCR3, NDC80, NDRG2, NDUFA3, NDUFAF1, NECTIN2, NECTIN3, NEDD4, NEK1, NELL2, NEO1, NETO2, NEURL1, NEXN, NFATC2, NFATC3, NFIA, NFIL3, NFKBIA, NIBAN1, NIBAN2, NINJ2, NKG7, NLGN3, NLRC3, NLRC4, NLRP12, NLRP3, NME8, NMNAT1, NMT2, NMUR1, NOCT, NOG, NOL4L, NOL6, NOP53, NPRL3, NPTN, NQO2, NR1D1, NR1D2, NR2C2AP, NR3C2, NR4A1, NRBF2, NRDC, NRGN, NRN1, NSG1, NSMF, NSUN7, NT5C3B, NT5DC2, NT5DC3, NTNG2, NTSR1, NUF2, NUMB, NUP54, NUP62CL, NUSAP1, NVL, NXPE3, OASL, OAT, OCIAD2, OCRL, ODC1, ODF2L, OGFOD3, OIT3, OLAH, OLFM1, OLFM2, OLFM4, OLFML2B, OLIG2, OLR1, OPLAH, OPRL1, OPTN, OR2W3, OR52B2, OR52K1, OR52K2, OR6N2, ORC1, ORM1, OSBP2, OSBPL7, OSCAR, OSGEPL1, OSGIN2, OSM, OTUD7B, OTULINL, P2RX1, P2RY1, P2RY10, PACSIN2, PADI2, PADI4, PAG1, PAIP2B, PALS2, PAM, PANK2, PARD3, PARM1, PARP15, PARP3, PARVB, PATJ, PATZ1, PCBP4, PCDH1, PCED1A, PCED1B, PCGF5, PCLAF, PCMT1, PCMTD2, PCNA, PCNT, PCNX1, PCNX2, PCOLCE2, PCSK6, PCYT1B, PDCD1LG2, PDE3A, PDE5A, PDE7B, PDE9A, PDGFA, PDGFC, PDGFRB, PDHX, PDK2, PDLIM1, PDZD4, PDZD8, PDZK1IP1, PEAK3, PEAR1, PECR, PELI2, PER3, PF4, PF4V1, PFDN5, PFKFB2, PFKFB3, PGAP3, PGD, PGLYRP1, PGM1, PGM5, PGRMC1, PGS1, PHC2, PHEX, PHGDH, PHLDB2, PHLPP1, PHLPP2, PHOSPHO1, PHTF1, PI16, PI3, PID1, PIGL, PIK3AP1, PIK3C2B, PIK3CB, PIK3IP1, PIK3R2, PIM3, PIP4P2, PITHD1, PITPNM2, PIWIL4, PKHD1L1, PKM, PKP2, PLA2G12A, PLA2G4A, PLA2G7, PLAAT4, PLAU, PLB1, PLBD1, PLCB1, PLCG1, PLD1, PLD4, PLEK2, PLEKHA1, PLEKHF1, PLIN3, PLIN4, PLIN5, PLK1, PLK4, PLOD1, PLOD2, PLPP3, PLSCR1, PLTP, PLVAP, PLXDC1, PLXNB3, PLXNC1, PNKD, PNMA1, PNPLA1, POFUT3, POFUT4, POLE2, POLL, POLQ, POLR1D, POLR1E, POR, PORCN, POU6F1, PPARD, PPARG, PPDPF, PPIH, PPP1R12A, PPP1R3B, PPP1R3D, PPP2R2B, PPP2R5A, PRAG1, PRC1, PRCP, PRDX2, PRDX6, PRF1, PRKAR2B, PRKCD, PRKCH, PRKCQ, PRKCZ, PRKG1, PROK2, PROS1, PRPSAP2, PRR5, PRR5L, PRRG4, PRRT1, PRSS33, PRTFDC1, PRTN3, PRUNE2, PSAT1, PSMC3IP, PSMC6, PSMF1, PSTPIP2, PTCH1, PTGDR, PTGDR2, PTGDS, PTGFR, PTGFRN, PTGR1, PTGS1, PTMS, PTPN4, PTPRA, PTPRE, PTTG1, PTTG2, PTX3, PUS7, PVRIG, PXK, PYGL, PYGM, PYHIN1, QPCT, QSOX1, R3HDM1, RAB19, RAB20, RAB27A, RAB27B, RAB2B, RAB31, RAB32, RAB33B, RAB3IL1, RAB5IF, RAB6B, RABGAP1L, RABGEF1, RAD23A, RAD51, RAD51AP1, RADX, RALB, RALGAPA2, RALGDS, RANBP10, RANBP17, RAP1GAP, RASGRP1, RBL1, RBM47, RBM7, RBMS1, RBPJ, RBPMS2, RCBTB2, RCHY1, RDX, REPS2, RETN, RFLNB, RGCC, RGL4, RGS1, RGS10, RHBDD1, RHOBTB1, RHOF, RHOH, RILP, RILPL2, RIOK3, RIT1, RLIG1, RMI2, RNASE1, RNASE2, RNASE3, RNASE4, RNASEL, RNF11, RNF125, RNF14, RNF145, RNF182, RNF208, RNF24, ROCK2, ROPN1L, RORA, RORC, RP2, RPA1, RPIA, RPL10A, RPL11, RPL12, RPL13, RPL18, RPL24, RPL27, RPL30, RPL31, RPL34, RPL35, RPL35A, RPL5, RPL6, RPLP2, RPP21, RPS11, RPS12, RPS13, RPS14, RPS16, RPS17, RPS18, RPS19, RPS20, RPS21, RPS23, RPS27L, RPS3, RPS5, RPS6, RPS6KA5, RPTOR, RRAGD, RRBP1, RRM2, RSBN1, RSL1D1, RSRC1, RTN2, RTN3, RUFY1, RUFY2, RUNDC3A, RUNX3, S100A12, S100B, S100P, S1PR1, S1PR5, SACK1D, SAMD10, SAMD14, SAMD3, SAMD4A, SAMD8, SAMSN1, SANBR, SAP30, SAP30L, SARM1, SASH1, SAT1, SBDS, SBF2, SBK1, SCARF1, SCD, SCML4, SCN1B, SCN9A, SCPEP1, SDC1, SDHAF3, SEC11C, SEC14L4, SEC24A, SEL1L3, SELENBP1, SELENOK, SELP, SEMA4A, SEPHS2, SEPTIN1, SEPTIN11, SERAC1, SERF2, SERPINB1, SERPINB10, SERPINB2, SERPINE1, SERPINE2, SERPING1, SESN3, SESTD1, SETD1A, SF3A2, SF3B6, SFRP2, SFT2D1, SGMS2, SH2D1A, SH2D1B, SH2D2A, SH2D3A, SH3BGRL2, SH3BP1, SH3GLB1, SH3TC2, SH3YL1, SHARPIN, SHCBP1, SHISA4, SHISAL2A, SHKBP1, SHLD1, SHOC1, SHROOM4, SIAE, SIDT1, SIGIRR, SIGLEC5, SIGLEC8, SIGLEC9, SIPA1L2, SIRPD, SIRPG, SIT1, SKA3, SKAP1, SKIL, SKP1, SLAMF1, SLAMF6, SLC14A1, SLC15A2, SLC16A1, SLC16A3, SLC16A4, SLC18A2, SLC18B1, SLC1A3, SLC1A4, SLC22A1, SLC22A15, SLC22A4, SLC24A3, SLC25A24, SLC25A38, SLC25A39, SLC25A40, SLC25A42, SLC25A44, SLC25A45, SLC25A53, SLC26A6, SLC26A8, SLC27A2, SLC28A3, SLC2A14, SLC2A3, SLC2A5, SLC30A1, SLC37A3, SLC38A1, SLC38A2, SLC38A5, SLC39A8, SLC40A1, SLC44A1, SLC48A1, SLC49A4, SLC4A1, SLC4A11, SLC4A4, SLC51A, SLC6A4, SLC6A8, SLC7A11, SLC7A6, SLC8A1, SLC9B2, SLC9D1, SLFN12L, SLFN5, SLITRK4, SLPI, SMAD1, SMAD3, SMAGP, SMARCD3, SMIM24, SMPD1, SMPD3, SMPDL3A, SMYD5, SNCA, SNED1, SNX10, SNX21, SOCS3, SORBS3, SORT1, SOS2, SOX6, SPARC, SPATA1, SPATA20, SPATC1, SPATS2, SPINT2, SPN, SPOCD1, SPOCK2, SPRED2, SPRY3, SPTSSA, SPX, SQLE, SQOR, SRP54, SRPK1, SRRD, SRSF8, SSBP4, SSH1, SSX2IP, ST3GAL2, ST3GAL4, ST6GALNAC3, ST6GALNAC4, ST6GALNAC6, STARD4, STARD9, STAT4, STEAP4, STIM2, STK3, STK38L, STMN1, STMN3, STMP1, STOM, STON2, STOX2, STRADB, STX3, STXBP5, SUCNR1, SULT1B1, SULT1C4, SUMO4, SUPT3H, SUSD4, SVBP, SVIL, SWT1, SYCP2, SYCP3, SYNE2, SYTL2, SYTL4, TACSTD2, TAMM41, TANC2, TARBP1, TARM1, TAS2R41, TBC1D10A, TBC1D2, TBC1D22B, TBC1D31, TBC1D8, TBKBP1, TBX21, TBXA2R, TC2N, TCF7, TCN1, TCN2, TCP11L2, TCTN1, TCTN2, TDP2, TDRD3, TDRD9, TECPR2, TEF, TENM1, TENT2, TENT5C, TERF2, TESC, TESPA1, TEX9, TFDP1, TFDP2, TFPI, TFRC, TG, TGFA, TGFB1I1, TGFBI, TGFBR1, TGFBR3, THAP7, THBS1, THEM5, THEMIS, THTPA, TIFA, TIFAB, TIGIT, TIMM10B, TIMP1, TIMP3, TK1, TLE5, TLK1, TLN1, TLR1, TLR10, TLR2, TLR3, TLR4, TLR5, TLR8, TMC8, TMED8, TMEM138, TMEM144, TMEM14B, TMEM150A, TMEM150B, TMEM165, TMEM167A, TMEM170B, TMEM204, TMEM209, TMEM229B, TMEM252, TMEM255A, TMEM33, TMEM38A, TMEM40, TMEM45A, TMEM45B, TMEM63B, TMEM64, TMEM88, TMEM92, TMIGD3, TMOD1, TMT1B, TMTC1, TNFAIP6, TNFRSF17, TNFRSF25, TNPO1, TOMM7, TOP2A, TOR1AIP2, TOX, TP53, TP53I3, TPGS2, TPM1, TPPP3, TPRG1, TPST1, TPST2, TPX2, TRABD2A, TRAF1, TRAK2, TRAT1, TREML1, TRIB1, TRIM23, TRIM25, TRIM32, TRIM5, TRIP13, TRIQK, TRPC6, TRPM2, TRPM6, TRPS1, TSEN54, TSHZ1, TSPAN2, TSPAN5, TSPAN7, TSPAN9, TSPO, TSPYL2, TTC12, TTC16, TTC33, TTC7B, TTC9, TTK, TTLL7, TTN, TTYH2, TTYH3, TUBA8, TUBB2A, TUFT1, TULP3, TWSG1, TXK, TXN, TXNDC16, TXNDC2, TXNRD2, TYMS, U2AF1L4, UAP1, UBA52, UBASH3A, UBB, UBE2D1, UBE2H, UBE2J1, UBE2O, UBE2T, UBL7, UBN1, UBXN2B, UBXN6, UCHL1, UCP2, UGCG, UGP2, UHRF1, ULK4, UNC13B, UPB1, UPP1, UROS, USB1, USP11, USP36, UST, UTRN, VAPA, VAT1, VAV3, VCAN, VCF1, VCL, VCPKMT, VEGFA, VEGFC, VEPH1, VIPR1, VNN1, VNN2, VPREB3, VPS28, VPS54, VPS9D1, VSIG1, VSIG10, VSIG4, VSTM1, VWA5A, VWCE, VWF, WASF1, WASF3, WDFY3, WDPCP, WDR54, WLS, WNT7A, WRN, WSB1, WSB2, XCL1, XCL2, XG, XIRP2, XK, XKR3, XRCC2, YBEY, YJU2, YOD1, YPEL1, YWHAH, ZAP70, ZBTB20, ZBTB25, ZBTB34, ZBTB39, ZBTB4, ZBTB7B, ZC3H12C, ZC3H12D, ZC3HAV1L, ZDHHC19, ZER1, ZFAND4, ZFYVE16, ZKSCAN7, ZMAT1, ZNF106, ZNF17, ZNF185, ZNF223, ZNF256, ZNF260, ZNF266, ZNF281, ZNF304, ZNF354A, ZNF362, ZNF365, ZNF382, ZNF383, ZNF385D, ZNF416, ZNF438, ZNF516, ZNF528, ZNF540, ZNF548, ZNF566, ZNF567, ZNF569, ZNF571, ZNF577, ZNF600, ZNF608, ZNF626, ZNF653, ZNF683, ZNF70, ZNF770, ZNF827, ZNF829, ZNF831, ZWINT
